Paper: PMC3172962
Gene lists read by software from the paper's tables and supplementary files (Rummagene). Names were converted to human gene symbols, whatever the organism studied; row order is not kept.

Column: v1.xml-Table_1-Gene
Genes (7): NAT2, CCNE1, GSTM1, MYC, UGT1A1, TP63, PSCA
